Paper: PMC9877306
Source: Rummagene, which extracts columns of genes from supplementary tables. Genes are given as human symbols even where the study used another organism, and not in the table's order.

Column: Table1.xlsx-sup_table3-supplementary_table_3_the_differential_expression_genes_CPDGs_between_the_samples_in_type1_and_type2_in_pooled_dataset
Caption: Click here for additional data file
Genes (231): BRCA1, SPINK1, CLGN, AQP3, CDH3, HABP2, DKK1, TESC, SFTA2, CAPN8, KIF18B, SLC26A9, RAD54L, UHRF1, CLDN18, KLK12, IRX5, TK1, DEPDC1B, CCNA2, E2F1, IRX2, MELK, MCM2, MTAP, ANLN, ABCA3, NCAPH, CDC45, CENPF, CENPA, MKI67, CALCA, MAMDC2, CACNA2D2, TACC3, FGG, CDKN3, CKAP2L, FGL1, SYBU, GPRIN1, WIF1, CDCA5, AGR2, GJB1, S100A2, ANKRD29, PSRC1, CDCA8, CDC6, GGTLC1, MUC13, RAD51AP1, TPX2, STMN1, SCNN1B, GPRC5C, LPL, TTK, GTSE1, CDT1, SELENBP1, ADH1B, SCGB3A2, MDK, SOX2, HPGD, CLSPN, TFCP2L1, STEAP1, CTSV, SLC46A2, HLF, RASD1, B3GALNT1, MLF1, GPR87, CYP4B1, CDK1, CAPN9, TMED6, CCNB2, ASF1B, NCAPG, SCNN1G, UBE2T, TCF19, DLGAP5, C16orf89, MCM4, KIF20A, FAM111B, MYBL2, SUSD2, MSMB, KIF11, FLRT3, PDE4D, SHE, NUSAP1, KIF4A, TSPAN11, PRR11, UBE2S, MCM10, TOP2A, HTR3A, RFC4, RMI2, ATOH8, C4BPA, TNNT1, PAEP, RNASEH2A, SFTPC, PLK1, FOSL1, LY6K, PPP1R1B, FEN1, KIF2C, CNGA3, IQGAP3, PKMYT1, GINS2, CD55, CYP2B6, DTL, SLC16A4, BARX1, MSLN, C9orf152, KIF1A, ZNF367, ATP8A1, CPB2, HJURP, TRIP13, SLC22A3, TSPAN8, STEAP4, CLDN2, KLK11, TROAP, NCAPG2, TBX15, NEK2, AURKA, AUNIP, PLA2G1B, SKA1, APOBEC3B, TMEM163, DEPDC1, SPAG5, RIBC2, TYMS, BIRC5, GEM, CDC20, BMP2, CDKN2B, EXO1, TFF1, BPIFA1, PLAU, AHCYL2, SLC2A1, NAPSA, ALOX15B, INHA, NEIL3, CHIA, PRC1, PITX2, KIT, GINS1, KIFC1, LRRK2, PDK4, GKN2, CCNE1, IRX3, SPC25, E2F7, PEBP4, RRM2, AURKB, CDC7, INMT, VSIG2, SFTPD, EZH2, SFTPB, GFRA3, CDH17, GSTA1, TM4SF4, PRAME, PFN2, CCNB1, PIGR, EPHB2, GPR37, STIL, CRLF1, CPS1, CHAF1B, FGA, CENPW, RPL39L, UBE2C, CTSE, FOXM1, FOLR1, CEP55, HOPX, FGB, PGC, TFF3, PARM1, ASCL1, CDKN2A, SLC7A2, ZWINT, BUB1B, AGR3, MET, SLC22A31, NDC80

Column: Table1.xlsx-sup_table4-supplementary_table_4_169_CPDGs_significantly_correlated_with_the_prognosis_according_to_the_univariate_cox_regression_analysis_result
Caption: Click here for additional data file
Genes (166): CYP4B1, EXO1, STIL, HJURP, C16orf89, PLK1, GPRC5C, E2F1, RPL39L, PLAU, GPR37, KLK11, SUSD2, CKAP2L, FEN1, FOLR1, MAMDC2, SLC2A1, ALOX15B, CEP55, CDC7, ASF1B, CHAF1B, GINS2, KIFC1, TPX2, NCAPG2, TROAP, DEPDC1B, TOP2A, SELENBP1, C4BPA, KIF18B, ANLN, PRR11, PRC1, GPR87, TTK, DLGAP5, FOSL1, KIF2C, GSTA1, AHCYL2, TRIP13, SHE, RAD51AP1, UBE2T, RNASEH2A, UBE2C, PKMYT1, CPB2, S100A2, ATOH8, BUB1B, SFTA2, NCAPG, IRX3, LRRK2, BIRC5, KIF20A, E2F7, SCGB3A2, MCM10, ABCA3, PSRC1, MELK, SLC22A31, CDT1, CENPW, TMEM163, STMN1, ATP8A1, CLDN18, TACC3, MYBL2, GTSE1, SLC26A9, CDCA8, KIT, NEK2, KIF11, RMI2, SCNN1G, ADH1B, AURKA, TMED6, HABP2, GINS1, EZH2, HLF, CDCA5, GFRA3, BRCA1, PIGR, TFCP2L1, NCAPH, IRX2, CDK1, CDH3, DTL, NAPSA, RFC4, TK1, GPRIN1, KIF4A, CACNA2D2, EPHB2, MCM4, C9orf152, SPAG5, LY6K, ANKRD29, SPC25, ZNF367, CDKN3, CCNE1, IQGAP3, IRX5, AQP3, RRM2, DEPDC1, UHRF1, PGC, CLDN2, NUSAP1, CDC6, TSPAN11, RAD54L, MCM2, CCNA2, CDC45, CHIA, SFTPB, SYBU, TNNT1, CCNB2, CCNB1, TCF19, LPL, SFTPD, PARM1, CLSPN, SCNN1B, SLC22A3, DKK1, UBE2S, CENPF, WIF1, PEBP4, NDC80, AURKB, CENPA, VSIG2, STEAP1, SKA1, CDH17, FAM111B, TYMS, INMT, NEIL3, HOPX, PLA2G1B, CDC20, FOXM1, MKI67, ZWINT

Column: Table1.xlsx-sup_table5-supplementary_table_5_22_genes_cuproptosis-related_signature_and_its_coefficients
Caption: Click here for additional data file
Genes (22): TNNT1, TCF19, CDKN3, DKK1, CLDN2, RFC4, HLF, KIF20A, ANKRD29, PRC1, UBE2S, GPRIN1, RNASEH2A, LPL, CDC7, CDH17, KLK11, GSTA1, GPR37, HJURP, FOSL1, C4BPA
